Paper: PMC10024679
Gene lists read by software from the paper's tables and supplementary files (Rummagene). Names were converted to human gene symbols, whatever the organism studied; row order is not kept.

Column: 41467_2023_36979_MOESM5_ESM.xlsx-Data_S2-Data_S2_Genes_differentially_expressed_q_0_05_in_PD1_PROG_cells_with_high_baseline_IFNg_signaling_n_6_vs_low_baseline_IFNg_signaling_n_15
Caption: signatures, including the estrogen response and oxidative phosphorylation gene sets (Fig. 2B, Supplementary Data **S1**)  Supplementary Data 1-6
Genes (1060): RGPD8, WNT7B, COLEC10, ELAVL2, PCDHGA7, HSPE1, COL4A6, TTYH2, POLR1A, ADAM12, NR6A1, CNNM3, FXN, MT-ND4, PCNX4, EOMES, RTL5, PYGB, FBXO7, CCL2, TSPAN1, MRPL30, ZFP36L1, RNF125, ELL2, MRC2, TIMM50, OASL, FHDC1, LMOD1, DUS1L, CCN1, APBA2, FXYD3, PLEKHA6, TNFRSF9, PSG5, C8orf44-SGK3, KCNMB2, KHDC1, SEC11C, PML, PCDHGA6, PCBP1, MGLL, MYO10, FABP7, DAP, CAPN2, F8, RHBDF2, SLC31A1, BDKRB1, NUAK1, GALNT7, MYO7B, CDH13, AVPI1, AMMECR1L, PDLIM5, RASA1, GTF3C2, RPS7, ISCA1, SLC35F3, ITGB1BP1, IL32, HTRA2, GPRC5C, CARD14, MRPL35, UNC80, GAS6, SCAMP1, PLCB1, HRH1, BCL2A1, BCL2, TSC22D1, SEMA4B, AUP1, HECW2, BCAN, ST3GAL6, DPYSL3, TMEM158, ITGB1, KREMEN1, ZNF415, RRAS, TCF4, ARHGAP15, MLANA, TIPE3, PRR5-ARHGAP8, ST8SIA1, ARSJ, TBC1D23, CCN2, TYR, PLOD2, AP2M1, BICDL1, CTXND1, SDR42E1, MTMR11, INPP5B, AFG3L2, CHRNB1, CCL26, GJB1, SOX10, PIAS3, DLG1, CECR2, FCGR2A, SUPT7L, BDKRB2, FGF5, FAM78B, NUAK2, CMKLR1, CD248, HOXB13, GNG7, BCAR3, SORD, CEACAM1, CITED1, LTBP2, DRAP1, THSD4, NRG4, OGG1, HSD17B14, TLL1, MGAT4A, VGLL2, TRHDE, ENTREP1, MRNIP, NARF, IGFBP5, BST1, STXBP1, SCHIP1, EGFR, BMPER, SLC38A2, CPED1, EGLN3, ADAMTS6, TNIP1, SLC44A5, SINHCAF, TPM1, CRTAC1, FARP2, GDF1, KRTAP1-5, DERA, PDXDC1, E2F6, ANKRD6, WDPCP, ITGA11, CAVIN2, PNO1, PIGP, CABLES1, TRPC4, PAPPA, CHST10, KRT81, UNC93B1, GCFC2, WIPF3, ZC3H12A, AR, LGALSL, PROM1, SH2D4A, APOL3, COL1A1, PARP9, PSG6, PCDHGB1, STC2, WNT5A, PTN, PCDHGC3, RELB, SH3RF2, ATG7, TFE3, DIAPH3, CALD1, CDA, GLIS3, FSTL1, P4HA2, PDK3, MAF, ATP10B, SCG3, MCF2L, NR4A3, HTR1D, NOPCHAP1, TIMCC, C1QTNF2, APOL1, BMERB1, CMTM1, TRMO, AOX1, TNFRSF11B, PARD6G, TRIM21, TAPBP, CLU, CPZ, LAMC3, STEAP2, MREG, FBXO41, C12orf76, CHKA, PSG11, SERINC5, PLA1A, RPL37A, COX7A2L, NANS, COL19A1, TUBB4A, COL9A3, GLT8D2, APCDD1L, CSF2, ATP8B1, RGMB, DUSP1, ARHGAP23, SNTB1, NMI, SPIRE2, PPP1R13L, MID2, IL16, SESN3, ERP29, ADAMTS12, SRGAP3, PDCD1LG2, TRIM2, PTCD3, PLAU, TMEM177, HK2, MOAP1, CD34, FASN, ZNFX1, NHS, ADK, ARHGAP22, MSRB3, PXN, ERBB3, CEBPZOS, TMEM38B, GPRASP2, ZNF662, SLC35A1, DIPK1B, HEY2, PLAAT4, AP1S2, CCDC190, ROPN1B, HADHA, THY1, LYRM1, RNF144B, LRP1, TRAM2, ADCY1, OAS3, SMPDL3A, VPS9D1, MITF, MRPS9, ANKRD23, THEM6, SLC24A5, ITGA2, RIPOR3, ADGRE1, EFEMP2, PDGFB, SPR, KCND1, LAMA5, FBLN7, RIN1, PRKCA, EXT2, CDK5R1, INPP5F, ADAMTSL1, FAM222A, GGCT, MYLK, COL1A2, PRKD3, FNTB, LYPD6B, DAGLA, LAMC2, NECTIN2, IL15RA, EFNB3, HRK, DNMBP, ALDH3B2, PDLIM7, MTUS1, PRR5, HIC1, TAP1, AMIGO3, BEX1, PPL, PIGH, RAP1GAP, SLC35F1, PHF11, FGF14, DGUOK, FAM117B, CYP27C1, DUSP15, GBP2, GBP3, YIPF4, DNAH5, PMEL, SHPK, PRDM8, PHACTR1, HMG20B, CCDC78, PADI3, F2RL1, RPS27A, CYTH4, FMN1, ANKRD13A, SMO, GFOD1, LAMA1, F3, AP3B1, NR3C1, OGDHL, GBP1, OXTR, ITIH5, MEAK7, PALLD, IL31RA, HERC4, SGK3, PCDHGA2, IRF1, RANBP3L, EDNRB, LMO7, WDSUB1, EHBP1L1, VWDE, CHL1, DMWD, STRADB, JPH2, CDCP1, CKMT1B, IL6ST, GRAMD4, HLA-B, ESRP1, TBX2, COL6A1, ENTHD1, OXSM, PHB1, SNX30, HSPA6, MYT1, CAMK2G, B4GALNT3, GPR143, CRIM1, OLIG1, SELENOI, RTKN, ITGBL1, HSPE1-MOB4, LARP6, RBPJ, MRPS7, SMIM8, IL12RB1, RXRG, CARNMT1, CREB3L1, SLITRK2, WDR91, MAN2B2, PCDHGB6, SPANXC, BEST1, NEDD9, CASKIN1, CSF1R, CD70, RGS9, ZNF580, ANKRD29, SOX6, NUDT4, PDXP, MSR1, CTLA4, NLRC5, COPS8, RIGI, ABCG5, SPRING1, MTFMT, METTL21A, GIT1, WDR41, PCDHGB5, ADRA1D, FASTKD2, C1QTNF1, TYRP1, ST6GALNAC5, HLA-C, SLC5A6, TICAM2, FGFBP2, AIMP2, TAMALIN, DDX60L, SAMD13, LITAF, MX1, PCDHGC5, ITGA5, TMPRSS5, STX1B, SAMD12, PSG1, SLC1A4, MYC, NEGR1, EEIG1, TMEM154, SPANXB1, SRGN, ZNF697, SLC4A1AP, TNFAIP2, AIF1L, COL5A1, SPIRE1, BBS5, METTL16, STKLD1, AP1S3, NELFCD, DHX29, SLC22A4, PID1, IFI44L, GPM6B, PDZD4, NCK2, CDK2, ANTXR2, EREG, TGFBRAP1, MRPL19, TRPM1, SGCB, FOXD3, GREB1, DDX1, POR, FBLIM1, FAM131B, WDR12, TMEM25, PDGFRB, VEGFA, CPSF3, HDAC4, COLEC12, PTPRN2, FAT3, MYO1D, BMP1, OR2T8, PI15, DAAM2, PRELP, TANGO6, WDR43, EPB41L3, ZSCAN30, ARL4C, EDN1, LOXL2, RETREG1, SLC35F6, FASTKD4, TP63, PECR, ZNF83, OBSCN, TUFT1, SOX8, RPL26, CNPY2, PCDHGB4, DPF3, DCBLD1, DYNC2LI1, PCGF1, POU2F2, MYH15, NUCLEOLIN, IQCJ-SCHIP1, PCCB, B3GALT1, IL15, STX1A, IRS1, GAGE2A, FBN2, TLE4, GLIPR1, MERTK, MLIP, E2F7, GAS7, RCSD1, SAMD3, CIMAP1B, MXI1, ITGA10, SLC14A1, STARD7, ADAMTS5, HSPD1, GPR68, PLEKHO2, G0S2, LOX, SHC4, HES6, ABCC2, PPM1E, MT-CO3, ABCC3, SORBS1, LDHB, C1R, SPEG, ZC3H8, ACE, PFKM, VASN, SDC4, SLC15A3, BCL7A, MYO3B, IL6R, PCDHGA12, IL1RAP, CSF1, FAM180B, PCDHGB3, C1D, BEST3, TMEM17, SPOCK1, ANKRD39, OLFM1, FABP5, PNKD, FLNC, CTF1, SAMD14, GPR137B, SLC38A1, MRGPRF, CPT2, TTLL12, CNOT9, AHDC1, GPR39, ISG15, TMEM40, SCLY, MYL6B, NOG, BDNF, KANK2, LRFN1, RARRES2, PCDHGA5, TPBGL, KCNMA1, MTUS2, PTPN20, ING2, RLBP1, CELF2, RXFP3, DPYSL4, LRP10, KCNJ13, CBX2, MFSD12, PTPRZ1, MTIF2, SQOR, ATP5MC3, RADIL, SDHAF3, NLRP3, EN2, COXFA4L3, THADA, FGFR4, SHMT1, ECE1, S1PR2, PARP12, IMMT, ERAP1, SPDL1, SAMD9L, IFI44, F2RL3, LPP, JAM2, CLSTN3, SPARC, TRIL, CHPT1, METTL8, SIRPB1, BRSK2, FBXL17, MT1M, SULF1, NEXN, KRT17, ME2, LDLRAD3, HMGA1, GLB1L, SHMT2, SHISA5, RGS4, TRIM46, TSN, PCDHGA10, ZNF362, ID4, EIF4A3, MYH9, HS1BP3, DNM1, PAK1, CFL2, PVR, PUM2, MMP8, DTWD1, NTSR1, TMEM47, SEMA3A, YRDC, TRIOBP, DDX60, PHF21B, KCTD15, TAGLN, IDS, ABI3BP, GBP4, LRRC3, VGLL3, PTPRK, PCDHGA11, SYT1, CDH11, SLC23A2, PCDHGC4, PCDHGA4, FAM43B, LINGO1, TYMP, ZYX, TCN1, LNPEP, DSE, TMEM106C, TYRO3, NRP1, STX7, COL6A2, MRPS5, GOLGA7B, SPRED3, PTX3, BASP1, DKK3, IFIT3, TRMT61B, CDH19, TMEM87A, TNFSF4, RNF144A, CABYR, PCDHGA9, ITGA3, GJA3, MRPL44, KREMEN2, TRIM5, PLEKHH1, SLC3A2, EDIL3, PRODH, SMAD1, MARS2, SSC5D, TRIM34, IRAG1, BCL9L, CERS1, SF3B6, DUSP10, NPR1, DNMT3A, KLHL4, SLC7A2, MIMS1, SLC38A4, ADAM11, GNAL, CHCHD6, PLCG2, NALCN, RIMS4, INSYN2B, PCDHGB2, ANXA10, MXRA8, C2orf76, CAV1, CCL18, SERPINB7, ITGA9, FCGR2C, DBI, WNT5B, IGFN1, FZD2, COL13A1, LPIN1, KRT7, TIMM44, DCT, BIRC7, HERC6, ARHGAP10, GALNT5, MCOLN2, TMED7-TICAM2, CCT4, CCBE1, CNN2, SAMD5, PDE10A, KATNAL1, APBB1IP, INTS13, NFKBIA, IRF4, IL6, SERPINE1, AIG1, PCDHGB7, MRO, TESC, RDH11, MT-ND1, LRRC4B, ACP1, KDM2A, MMP19, BEND6, TMEM132A, PEAR1, AQP1, KCNJ15, SH3BP1, FANCL, GDF5, SLC16A2, PDCD4, MT-CO1, PCDHGA8, EYA4, CLGN, CAPN3, ATP6V1G1, SIRAL2, NFE2L2, SMYD5, SSTR1, SOX9, NRAP, ARHGEF28, ILKAP, NT5M, CPT1C, PSMB9, SEMA6A, CERS4, SHANK3, FOXD1, RAB3IP, PLXNC1, MYL6, LSP1, NHSL1, ST8SIA6, ALPK2, CCT7, TSPAN32, MSLN, SCARA3, USP39, EFR3B, SPANXA2, SPATS2, CBX3, DIPK1C, KRT34, JPH1, LRPPRC, GALNT3, PUS7, IGSF11, KRT86, LGALS9, NR4A1, SERTAD3, IFIT2, RRAS2, TGFB2, SLC47A1, ATP1B1, TMC6, AFMID, PREB, PPP3CA, CFB, CLIC2, PEBP1, NKAIN1, HEG1, RTL3, PARP14, SLC25A11, PCDHGA1, C8orf33, TRIM63, TFAP4, TMEM200A, SLC71A2, PRDM7, PTGER4, CAMK1G, CKMT1A, TXNDC15, GPR156, ITGB4, SLC9A9, EDNRA, XAF1, INVS, FBXL7, DIP2B, TRANK1, HPS4, PDGFC, SFT2D3, SCG2, IFI27, ZNF469, MAIP1, PDGFRA, ST3GAL4, FCRLA, CDH18, MYZAP, TBC1D16, SLC44A2, IRAK2, TLR3, MYLIP, CCDC152, RRP1B, TOP1MT, ABLIM3, AMPD3, EPSTI1, NHEJ1, VEGFC, ITPK1, PHF21A, MAGEL2, TLCD3A, NDUFAF7, UBXN2A, IFNAR2, DOCK2, GPR176, THRB, MAGEA4, HADHB, VCL, ZNF106, RAB3B, MIMS2, MRPL50, GPR78, BIRC3, UNC50, IQSEC2, ZHX2, TRIM51, WWC1, IL4R, SLC35G1, CHURC1-FNTB, FOXL1, MSI1, DHRS1, PSD4, TRIM55, GATC, ADAM19, TMEM255B, NRG1, NIF3L1, MT-CO2, PCDHGA3, SMURF2, PMP22, SNCA, FHIP1A, SLC9A7, WDR35, PCDHB13, OSR1, NGEF, ALDH1A1, TCFL5, TBL1X, SLC67A2, FLNB, TTLL4, WNK2, TNFSF10, CHST11, RRP1, RPL31, FBN1, CES2, SNED1, PLCXD3, GAB2, NEK10, EPHA2, NEURL4, TMEM64, ERRFI1, CDH12, ADD3, TRIM22, FGF1, FASTKD1, PODXL, SYN3, CPA4, SLC7A5, SPOCD1, SGMS2, LAMA3, CNN1, GALNT10, CYP2S1, DTX3L, CD151, PTRHD1, TJP2, CPN1, SLC20A2, SCG5, MMP17, SPANXD, CAST, HPCAL1, GCSH, ANK1, KRTAP19-1, TTL, SGK1, EPHB2, PSORS1C1, RRAD, CHST6, PRDM13, CEACAM19, MPHOSPH10, IL18R1, OPTN, TGM2, MDH1, NFAT5, C5orf15, OSGEPL1, TP53RK, CRACD, OR7A5, PTGFR, GCSAML, CHD7, TSPAN33
